Paper: PMC4472615
Source: Rummagene, which extracts columns of genes from supplementary tables. Genes are given as human symbols even where the study used another organism, and not in the table's order.

Column: 13023_2015_291_MOESM2_ESM.xls-Sheet1-Unnamed_0; 13023_2015_291_MOESM3_ESM.xlsx-Sheet1-Unnamed_0; 13023_2015_291_MOESM1_ESM.xls-Candidate_Genes-Gene
Genes (52): QTGAL, FSCN2, SIRT7, DCXR, PYCR1, SLC25A10, ARHGDIA, NPLOC4, CSNK1D, PCYT2, NARF, OGFOD3, UTS2R, ARL16, OXLD1, SECTM1, CD7, FOXK2, NPB, HEXD, WDR45B, PDE6G, MRPL12, FN3K, HGS, FN3KRP, RFNG, METRNL, ZNF750, DUS1L, TSPAN10, FASN, ALYREF, ASPSCR1, CCDC137, TEX19, ACTG1, RAB40B, GPS1, RAC3, TBCD, LRRC45, CCDC57, NOTUM, PPP1R27, ANAPC11, CYBC1, MYADML2, MAFG, P4HB, FAAP100, SLC16A3

Column: 13023_2015_291_MOESM1_ESM.xls-Training_Genes-Gene
Genes (249): B3GAT3, FBN1, COL1A1, ZIC3, UBR1, COX7B, DNAAF1, ESCO2, CHRM3, TBX5, PIGN, KIF7, TMEM237, GALNT11, PEX1, KAT6B, RAD51C, BBS12, NEK2, TTC8, ANKS6, MIB1, TMEM67, JAG1, CFAP53, SMAD4, AMER1, DIS3L2, DNAAF3, FBN2, VPS13B, IRX5, B3GLCT, TTC7A, BBS9, HES7, IFT43, SALL1, CBL, ADK, SPRED1, MAP2K2, BCL9L, KDM6A, CFC1, NODAL, ZEB2, WNT5A, AK7, SMAD6, GDF1, CCBE1, DOCK6, ECE1, IGFBP7, CD96, PIK3CA, ACTB, TBX3, DDX11, NOTCH1, PQBP1, EHMT1, FLNA, G6PC3, PIGA, TFAP2B, DNAL1, KRAS, SKIC2, SOS1, ARHGAP31, RSPH4A, TSC2, MYH7, TGFB2, NKX2-5, TGFBR2, DLL3, KMT2D, BBS4, ODAD1, NEK1, RPS19, FANCC, LZTFL1, SETBP1, EOGT, HOXD13, CEP57, CHST3, RAF1, MAP2K1, FOXC2, MGP, GATA4, MYBPC3, DNAAF19, TP63, DHCR7, PTCH1, NRAS, LFNG, OFD1, FBLN5, ROCK2, CHRND, DNAI2, HDAC4, PAFAH1B1, DNAH5, SF3B4, GATA6, LRP2, SLC19A2, MID1, FGFR2, ABCC6, ABCC9, TPM1, DNAAF11, CHRNA1, ZNF469, NPHP3, PIK3R2, KANSL1, NUP188, ELN, SLC2A10, WASHC5, CCDC40, HRAS, DNAH11, HCCS, TBX20, BCOR, ACTC1, CEP290, COL2A1, BBS5, BMP2, SHROOM3, CHRNG, BBS2, SMAD3, NOTCH2, TAB2, MYCN, TTC21B, HYDIN, CRELD1, BBS10, BRAF, DNAI1, ACVR2B, MESP2, WNT3, UBE3B, TRIM37, TCTN3, DNAAF5, TWIST1, BBS1, FLNB, FOXH1, GLI3, MYH11, RPS6KA3, NFIX, MKS1, SHOC2, B3GALT6, CITED2, RSPH6A, SALL4, MED12, TBX1, CHD7, DYNC2H1, RBM10, IFT122, RAI1, RBPJ, LMNA, WDPCP, MKKS, SLC29A3, ADAMTSL2, COL3A1, EVC, TLL1, CCDC39, PKD2, NF1, FANCD2, ADAM17, ZMPSTE24, TGFBR1, RIT1, CCDC28B, HYLS1, INVS, TRIM32, GPC6, SOX9, STAMBP, CACNA1D, AKT3, SNIP1, ATRX, SRCAP, DHCR24, SMOC1, FOXC1, FANCA, CREBBP, PTPN11, FIG4, EVC2, KCNJ2, ALX3, ADAMTS10, PRDM16, MEGF8, ASXL1, TSC1, RAB23, NIPBL, NAA10, ARL6, TNNT2, SKIC3, LDB3, PKD1, TBX6, COL1A2, MED13L, GPC3, NME8, BBS7, RSPH9, NSD1, ROR2, EFTUD2, DTNA, PIGT, STRA6, NPHP4, ENPP1
